Paper: PMC11555644
Source: Rummagene, which extracts columns of genes from supplementary tables. Genes are given as human symbols even where the study used another organism, and not in the table's order.

Column: crc-24-0385.nxml-Table_4-End_Mb
Genes (23): ACSM1 ACSM2A ACSM2B ACSM3 ACSM5 AK7 ATG2B BDKRB1 CHRNA7 DRD1 GP2 GRM8 GSKIP KCNH5 LPIN1 NTSR2 OTUD7A PDILT PRDM2 RBFOX1 SFXN1 THUMPD1 UMOD

Column: crc-24-0385_supplementary_table_s6_suppst6.xlsx-S6a_DEPTH_KnownRegio_GliomaScan-Unnamed_1; crc-24-0385_supplementary_table_s6_suppst6.xlsx-S6c_DEPTH_KnownRegion_GICC-Unnamed_1
Genes (27): AKAP6 AKT3 ARRDC3 C2orf80 D2HGDH EGFR ETFA FAM181B FAM20C HEATR3 LMF1 LRIG1 MAML2 MDM4 PHLDB1 POLR3B RAB27A RAVER2 RFX4 RHBDF1 SLC16A8 STK38L STN1 TERT TP53 VTI1A ZBTB16

Column: crc-24-0385_supplementary_table_s6_suppst6.xlsx-S6b_DEPTH_KnownRegions_AGOG-Unnamed_1
Genes (26): AKAP6 AKT3 ARRDC3 C2orf80 D2HGDH EGFR ETFA FAM181B FAM20C HEATR3 LMF1 LRIG1 MAML2 MDM4 PHLDB1 RAB27A RAVER2 RFX4 RHBDF1 SLC16A8 STK38L STN1 TERT TP53 VTI1A ZBTB16
